Paper: PMC11520881
Gene lists read by software from the paper's tables and supplementary files (Rummagene). Names were converted to human gene symbols, whatever the organism studied; row order is not kept.

Column: 40246_2024_683_MOESM2_ESM.xls-Sheet1-Gene
Genes (16): KCNQ1, NR2F2, GATA5, TPM1, CYP21A2, RPL3L, PRDM16, GAA, CHD7, TNNT2, MYBPC3, CALR3, TTN, SCN5A, MMACHC, FLNC
